Gene lists read by software from the paper's tables and supplementary files (Rummagene). Names were converted to human gene symbols, whatever the organism studied; row order is not kept.

Genes (11): DNMT3B, ETV6, HES1, KIF26A, LEF1, NDRG1, PLAT, RTN4R, ST3GAL1, TMEM158, TNIP1
Column: MOL2-12-1718-s006.xlsx-Supplementary_Table_S5-Unnamed_1
Caption: GLI1 and GLI1‐701G; however, the latter had higher statistically significant effect (Fig. 3A, Table **S5**)  Table S5. Differential target genes of GLI1/GLI1‐701G and P‐value among different comparisons  Click here for additional data file

Genes (420): A2M, ABCA5, ABTB1, ACBD7, ACKR3, ACRBP, ACSM5, ADAMTS2, ADCY7, ADGRB1, ADGRG1, AEBP1, AGTR1, ALAD, ALG2, ANKRD45, ANO1, ANXA7, APOBEC3F, APOBEC3G, APOC1, APOD, APOL1, ARC, ARHGAP8, ARHGEF11, ARL13A, ATAD1, ATG9B, ATP13A2, ATXN1L, B3GNT6, BARHL1, BATF, BATF2, BHLHE41, BMPER, BPIFA1, BPIFB4, BSND, C16orf90, C1QB, C1QTNF8, C2CD4C, C2orf72, C5orf47, CA8, CABP1, CABP5, CALB2, CALCA, CATSPERB, CATSPERT, CBFA2T3, CBY2, CCDC152, CCDC158, CCDC190, CCL8, CCM2L, CCNA1, CCR5, CD22, CD248, CD274, CD7, CDC42EP4, CDCP2, CES4A, CFAP161, CFAP43, CFAP46, CFAP74, CFAP92, CHADL, CHD5, CIBAR2, CIDEC, CLEC16A, CLEC18B, CLIP3, CLPX, CLTRN, CMTM8, CNIH3, CRYL1, CSAG3, CSF2, CSGALNACT2, CSMD3, CTSL, CXCR5, CYP11B1, CYP3A5, CYP3A7, CYP4F11, DAPL1, DCHS2, DFFB, DHX32, DHX37, DNMT3A, DNMT3B, DPEP1, DPY19L2, DSCAML1, DTNBP1, DYDC1, DYNLT2, EFNB2, EGFL6, EGFLAM, EGR3, EIF4EBP3, ELF4, ELK3, ELK4, ELOVL4, ELSPBP1, ENC1, EPHA10, EPYC, ERICH6B, ESRRB, ETS2, ETV6, EVX2, EXOC3, EXOC3L2, EXOSC9, FA2H, FAM167A, FAM180A, FAM181B, FAM187B, FAM241B, FAM3B, FAM78B, FCRL3, FERMT1, FETUB, FGF21, FMO2, FOXR2, FOXS1, FUT1, FXYD4, GABARAPL2, GABRR3, GAK, GALNT15, GALNTL5, GCC1, GCM1, GGT1, GHRH, GHRL, GIPC3, GP5, GP6, GPR119, GPR179, GPR35, GRAP2, GRIK2, GRK1, GRK3, GRM4, GSDMA, GZMK, HAPLN4, HCRT, HES1, HHIP, HNF1A, HPSE, HSPA12A, HTR4, IFI27, IFNLR1, IGHMBP2, IGLON5, IGSF9, IL36G, IL38, INSYN1, IQCF1, ITGB4, ITGBL1, ITPRIP, IVL, JHY, JPH4, KEL, KIF12, KIF26A, KIF26B, KIZ, KLC3, KRTAP10-12, KRTAP4-6, KRTCAP3, L3MBTL1, LARGE2, LEF1, LILRA2, LILRA3, LRRC3, LRRTM1, LY6H, LYNX1, MAB21L4, MAP1LC3B2, MAP3K19, ME1, MED24, MEOX1, MESP2, MGLL, MILR1, MINDY4, MMP11, MRGPRX3, MRPL30, MRPS5, MS4A10, MS4A15, MS4A4E, MYT1, MYT1L, N4BP2L1, NAALADL2, NAT16, NCKAP5L, NCR1, NDRG1, NGEF, NKAPD1, NKX6-1, NLGN1, NLRX1, NPBWR2, NRXN1, NSG2, NTRK2, ODAD1, OLFM1, ONECUT3, OPRM1, OR4C3, OR52K2, OR9A4, OTOL1, OTP, OTUD7A, OVGP1, P4HA3, PABPN1L, PADI2, PCNT, PDRG1, PGAP6, PHETA2, PHF2, PITPNA, PKP3, PLA2G10, PLAT, PLCB2, PLCH2, PLPP3, PLPP4, PNLIPRP1, POF1B, POLR3B, PPFIA2, PPP1R14C, PPP2R2B, PRB1, PRB2, PRB4, PRDM16, PRKCE, PRKCG, PRMT8, PROCA1, PRR29, PRR5, PRSS35, PRSS57, PRTFDC1, PRTG, PTCH1, PTCHD1, PTCRA, PTGR1, PTPRE, RAB34, RAB42, RASD1, RASL12, RBM46, RER1, RESP18, RFPL3, RFX6, RGS19, RGS22, RHOU, RNASE2, RNF183, RNF32, ROS1, RPS6KC1, RSPO4, RTN4R, RXRG, S100B, S1PR2, S1PR3, SALL1, SALL2, SALL4, SCARA5, SCGB3A1, SCRT1, SEC24D, SELENOP, SERPINI2, SFMBT2, SFTPA2, SGCZ, SGK3, SGMS1, SH2B3, SHANK2, SHH, SHISAL1, SKAP1, SLAMF7, SLC12A5, SLC16A13, SLC16A14, SLC24A4, SLC30A10, SLC31A1, SLC3A1, SLC45A3, SLC47A1, SLC4A10, SLC7A8, SMC1B, SMPDL3B, SNED1, SNTG1, SNTG2, SNX27, SOSTDC1, SOX18, SPANXC, SPATS2, SPHKAP, SPIN2A, SPIN2B, SSH1, ST3GAL1, ST6GALNAC5, STAP1, STK32C, STOML3, STS, SUPT6H, SYT8, TAF8, TAFA5, TBXAS1, TCF21, TDRP, TGFBR3, THOC1, TIPARP, TM4SF5, TMCO4, TMEM106A, TMEM151B, TMEM158, TMEM225, TMEM35A, TMEM74, TMEM92, TMEM95, TMPRSS12, TNFRSF14, TNFRSF4, TNFSF10, TNIP1, TOMM40L, TP53, TRAPPC8, TREH, TRIM35, TRIML2, TRPM8, TTC22, TTLL9, UBQLN3, UMODL1, VEGFA, VSTM2B, VTCN1, WASF1, WFDC2, XKR5, ZC3H12A, ZDHHC14, ZNF212, ZNF213, ZNF503, ZNF740, ZNF76
Column: MOL2-12-1718-s004.xlsx-Supplementary_Table_S3-Unnamed_1
Caption: 152 unique genes common to the two sets of 1000 transcripts (Fig. 1C, Table **S3**)  Table S3. Top 1000 transcripts upregulated in GLI1/GLI1‐701G over‐expression and the common transcripts in both 1000 lists  Click here for additional data file

Genes (402): A2M, ABCA1, ABCG2, ABI3, ABTB1, ACKR1, ACKR3, ACOXL, ACRBP, ACTN1, ADAM18, ADAM33, ADAMTS14, ADAMTS2, ADCY5, ADGRB1, ADGRG1, ADRA2C, AEBP1, AGBL4, AHNAK2, ALDH1A1, ALG13, ALX1, ANKRD35, ANO1, APOD, APOE, ARAP3, ARC, ARHGAP31, ARHGEF17, ARRDC2, ART5, ARX, BAGE, BARHL1, BARHL2, BHLHE41, BICDL2, BLID, BMPER, BPIFB4, BTG4, C11orf96, C12orf42, C2CD4B, C5orf47, C9, CA5A, CA6, CABP5, CACNA1E, CALB2, CALCA, CALY, CARMIL2, CCDC152, CCDC33, CCM2L, CCNA1, CD22, CD248, CD274, CD300LG, CD33, CDC20B, CDC42EP5, CDO1, CEACAM20, CES4A, CFAP206, CFAP46, CFAP74, CH25H, CHD5, CHODL, CHRNA7, CHST5, CIMAP2, CLDN11, CLIC5, CNDP1, CNIH3, CNTNAP5, COL11A1, COX7A1, CPZ, CRABP1, CRISP2, CSF2, CTSL, CTXN3, CYP11A1, CYP4F11, CYP4X1, CYP7B1, DCDC1, DEFB1, DIPK2B, DNMT3B, DPEP1, DSCAML1, DUSP5, EFNB2, EGFLAM, EGR3, EIF4E1B, ELFN2, ELSPBP1, EN1, ENC1, EPYC, ERN1, ETV6, FA2H, FAM124B, FAM167A, FAM187B, FAM78B, FBLL1, FGF21, FGFR3, FMNL1, FOXC1, FOXD2, FOXE1, FOXS1, FREM1, FST, GABRB1, GAK, GALC, GALNT15, GCM1, GFRA2, GJB7, GLIS2, GOLGA6L2, GPR142, GPR150, GPR35, GPR78, GPRC5D, GPX3, GRAMD1C, GRHL2, GRIA1, GRIK2, GRIN2C, GRK1, GRK7, GRM4, H2BW2, HDC, HES1, HHIP, HHIPL1, HHLA1, HNF4A, HPCAL4, HPN, HPSE, HRH1, HS6ST1, HSPA12A, IFI27, IGHMBP2, IGSF1, IGSF9, IL2RB, IL5RA, INAVA, INPP5D, ISLR2, JAK3, JPH4, KATNBL1, KCNA7, KCNAB2, KCNG1, KCNK3, KCNMB3, KCNN2, KCNQ5, KDR, KIAA0825, KIF12, KIF26A, KIF26B, KIF5A, KIZ, KLC3, KLHL29, KLHL3, KPRP, KRT15, KRT17, KRTAP5-8, LCE5A, LEF1, LGALS12, LILRA2, LILRA3, LPAR5, LRIT1, LRRC26, LRRC73, LY6H, MAB21L4, MADCAM1, MAG, MAGEA10, MAP1LC3B2, MATN1, ME1, ME3, MEOX1, METTL24, MFSD6, MGLL, MID2, MMP11, MROH2B, MS4A15, MS4A8, MUC3A, MUC3B, MYO1D, MYOC, MYT1, MYT1L, NAALADL1, NBPF9, NCKAP5L, NCOR2, NDRG1, NEUROD2, NGEF, NHERF4, NKX2-2, NLGN1, NLRC5, NLRP8, NPBWR2, NPTX1, NRG3, NRP1, NSG2, NSUN4, NTMT2, NTNG2, NTRK2, NUPR1, NXPE2, ODAD1, OLFM1, OR10Q1, OR10S1, OR52E6, OR8S1, OR9Q1, P2RY4, P4HA3, PABPN1L, PADI2, PAK5, PCLO, PCP4, PDCD1, PDGFA, PDGFRB, PDRG1, PGAP6, PIGR, PIK3C2G, PIM1, PLA1A, PLAT, PLCB2, PLCH2, PLCL1, PLCXD3, PLEKHG1, PLEKHO2, PLPP2, PLPP3, PLXNA4, PMP2, POU6F2, PPFIA2, PPL, PPP1R14C, PRB1, PRB2, PRB4, PRDM16, PRKCE, PRKCG, PRR5, PRSS50, PTCH1, PTGDR, PTGIR, PTGR1, QRFPR, RAB33A, RAB34, RASGEF1A, RCAN2, RET, RGS7BP, RHOU, RNF207, RSPH14, RTL9, RTN4, RTN4R, RXRG, S1PR3, SAA2, SCARA5, SCRT1, SEL1L3, SELENOP, SERPINA3, SGK2, SH2D4A, SHANK2, SHBG, SHISAL1, SHISAL2A, SLC13A1, SLC16A5, SLC1A2, SLC22A1, SLC25A47, SLC26A3, SLC30A10, SLC35G1, SLCO2A1, SMN1, SMPD3, SMPDL3B, SNCAIP, SNED1, SNTG2, SOSTDC1, SOX13, SOX18, SOX2, SPA17, SPATA13, SPATA3, SPATA31C2, SPATS1, SPMIP7, SPP1, SSTR2, SSTR5, ST3GAL1, STAP1, STK32C, STX3, SUPT3H, SYCP2L, SYNDIG1L, SYNPO, SYT8, SYT9, TBXA2R, TCEA2, TENT5A, TEX11, TFAP2C, TMEM158, TMEM200A, TMEM35A, TMEM92, TMEM95, TNIP1, TNN, TOLLIP, TRA, TRAF3IP2, TRIML1, TRPV6, TWIST1, UGT1A1, UTF1, VSIG4, VSX1, VWDE, WDR72, WFDC8, WNT7B, XDH, ZBTB7C, ZMAT1, ZNF469, ZNF626, ZSWIM2
Column: MOL2-12-1718-s004.xlsx-Supplementary_Table_S3-Unnamed_4

Genes (131): A2M, ABTB1, ACKR3, ACRBP, ADGRB1, ADGRG1, AEBP1, ANO1, APOD, ARC, BARHL1, BHLHE41, BMPER, BPIFB4, C5orf47, CABP5, CALB2, CALCA, CCDC152, CCM2L, CCNA1, CD22, CD248, CES4A, CFAP46, CHD5, CNIH3, CSF2, CTSL, CYP4F11, DNMT3B, DPEP1, DSCAML1, EFNB2, EGFLAM, EGR3, ELSPBP1, ENC1, EPYC, ETV6, FA2H, FAM167A, FAM187B, FAM78B, FGF21, FOXS1, GAK, GALNT15, GCM1, GPR35, GRIK2, GRK1, GRM4, HES1, HHIP, HPSE, HSPA12A, IGHMBP2, IGSF9, JPH4, KIF12, KIF26A, KIF26B, KIZ, KLC3, LEF1, LILRA2, LILRA3, LY6H, MAB21L4, MAP1LC3B2, ME1, MEOX1, MGLL, MMP11, MS4A15, MYT1, MYT1L, NCKAP5L, NDRG1, NGEF, NLGN1, NPBWR2, NSG2, NTRK2, ODAD1, OLFM1, P4HA3, PABPN1L, PDRG1, PGAP6, PLAT, PLCB2, PLCH2, PLPP3, PPFIA2, PPP1R14C, PRB1, PRB2, PRB4, PRDM16, PRKCE, PRKCG, PRR5, PTCH1, PTGR1, RAB34, RHOU, RTN4R, RXRG, S1PR3, SCARA5, SCRT1, SELENOP, SHANK2, SHISAL1, SLC30A10, SMPDL3B, SNED1, SNTG2, SOSTDC1, SOX18, ST3GAL1, STAP1, STK32C, SYT8, TMEM158, TMEM35A, TMEM92, TMEM95, TNIP1
Column: MOL2-12-1718-s004.xlsx-Supplementary_Table_S3-Unnamed_7

Genes (20): DNMT3B, ENC1, ETV6, GALNT15, HES1, HSPA12A, KIF26A, LEF1, MAP1LC3B2, MEOX1, MMP11, PDRG1, PLAT, PLPP3, PRDM16, PRR5, RHOU, SOX18, ST3GAL1, TNIP1
Column: MOL2-12-1718.nxml--Gene_Name
Caption: We then selected potential targets of GLI**1**  GLI1/GLI1‐701G target genes and their validation in Rh36 and Daoy cellsPTCH1FOXS1CD248GALNTL2SOSTDC1MMP11MEOX1PPAP2BPRDM16KIF26ALOC100507346HSPA12APLATENC1LEF1TMEM158SOX18RHOUBARHL1HES1RTN4RNDRG1MAP1LC3B2DNMT3BPRR5ST3GAL1PDRG1ETV6TNIP1

Paper: PMC6166001
